Gene lists read by software from the paper's tables and supplementary files (Rummagene). Names were converted to human gene symbols, whatever the organism studied; row order is not kept.

Genes (10): ERAP1 IL1R1 IL23R IL6R JAK2 PTPN2 RUNX3 STAT3 TNFAIP3 TNFRSF1B
Column: Data_Sheet_1.XLSX-A_Case-Control_Results-Adj_Logistic_Regression_Analysis_Case-Control_top_hits
Caption: pQTL analysis was performed on the other autoimmunity/spondyloarthropathy implicated genes selected for NGS (Table **S1**)  Association of genetic variants outside TNFAIP3 with TNFAIP3 protein level. (A) Case–Control Results: all case–control association results across all targeted regions that exceeded alpha = 0.05 in significance for high quality variants are presented. 50 Cases and 30 Controls were used in the analysis. A logistic regression model, adjusted for age and sex, was used to generate the p-values. Permutation results showed strong consistency with the asymptotic p-values. The information in the table includes: targeted gene region (Gene Region), reference and alternative alleles at the high quality variant (Ref/Alt), the basic positional annotation (Annotation), the rs number for the variant (SNP), chromosome (Chr), genomic position (hg19/dbSNP build 147), p-value for an exact test of Hardy–Weinberg equilibrium in cases (HWExact_P_case), p-value for an exact test of Hardy–Weinberg equilibrium in controls (HWExact_P_control), and finally, the case–control association p-value (Case–Control Adj p-value). (B,C) TNFAIP3 pQTL All Samples: (B) shows the results from the pQTL analysis performed on normalized TNFAIP3 protein levels, using cases and controls (B) or AxSpA cases only (C). The results are restricted to high quality variants obtained from targeted gene regions and exceeding alpha = 0.05 in statistical significance. Association p-values are from the adjusted linear regression model (TNFAIP3/protein ALL p-value)  Click here for additional data file

Genes (18): IL12B IL17F IL1R1 IL22 IL23R IL6R JAK2 PTGER4 PTPN2 RUNX3 STAT2 STAT3 TBKBP1 TLR4 TNFAIP3 TNFRSF1A TNFRSF1B TYK2
Column: Data_Sheet_1.XLSX-B_TNFAIP3_pQTL_All_Samples-Normalized_TNFAIP3_pQTL_all_samples_top_hits

Genes (20): CCR9 CD53 IL17A IL17F IL1R1 IL22 IL23R IL6R JAK2 NOD2 PTGER4 PTPN2 RUNX3 STAT2 STAT3 TBKBP1 TLR4 TNFRSF1A TNFRSF1B TYK2
Column: Data_Sheet_1.XLSX-C_TNFAIP3_pQTL_AxSpA_Samples-Normalized_TNFAIP3_pQTL_Case-only_samples_top_hits

Paper: PMC5523649
